Paper: PMC8845162
Gene lists read by software from the paper's tables and supplementary files (Rummagene). Names were converted to human gene symbols, whatever the organism studied; row order is not kept.

Column: JCTH-10-080-s003.docx-0-Gene; JCTH-10-080-s004.docx-0-Gene
Caption: non-cancerous tissues were supplied by the Department of Hepatobiliary Surgery of Qingdao University Hospital (**Supplementary Table 1**)  Primers used for qRT-PCR analysis  Click here for additional data file
Genes (7): CCT2, MACIR, MCM10, PLOD2, RAN, RNF19B, TARS1
